Paper: PMC3101112
Gene lists read by software from the paper's tables and supplementary files (Rummagene). Names were converted to human gene symbols, whatever the organism studied; row order is not kept.

Column: cmr-3-157.nxml--Human_Kinases
Caption: multikinase inhibitors, including sunitinib. For example, LY2457546 inhibits several of the ephrins and Tie-237 (**Table 1**)  In vitro Inhibition Profile of LY21457546Biochemical Inhibition Profile IC50 (μM)FLT4RETFLT3EPHA5EPHB1PDGF-RbKDRVEGF-R1EPHA8VEGF-R3EPHA2EPHB4EPHB2cKITEPHA3EPHA4EPHA7RAFEPHA1p70S6K (percent inhibition at 20 μM)Phospho end pointpERKT202Y204pSTAT5Y694pERKpT202Y204 (with BSA)pAKTS473pTIE2pY99pEphB4Y590/Y596
Genes (15): EPHA1, EPHA2, EPHA3, EPHA4, EPHA5, EPHA7, EPHA8, EPHB1, EPHB2, EPHB4, FLT3, FLT4, KDR, RET, ZHX2
